Gene lists read by software from the paper's tables and supplementary files (Rummagene). Names were converted to human gene symbols, whatever the organism studied; row order is not kept.

Genes (46): AIMP1, BMP2, C5, CCL1, CCL17, CCL2, CCL20, CCL21, CCL22, CCL3L1, CCL4, CCL5, CCL8, CCR1, CCR10, CCR2, CCR3, CCR4, CCR5, CCR7, CD40LG, CD70, CSF1, CSF2, CSF3, CXCL10, CXCL11, CXCL12, CXCL9, CXCR2, CXCR4, FASLG, FLT3LG, IFNG, IL10, IL10RA, IL10RB, IL12B, IL13, IL15, IL16, IL17A, IL17F, IL18, IL18R1, IL1A
Column: 41598_2024_71964_MOESM1_ESM.pdf-0-Genes

Genes (39): ACTG1, B2M, CXCL8, GAPDH, HPRT1, IL17B, IL21, IL23A, IL27, IL2RB, IL2RG, IL33, IL4, IL4R, IL5, IL5RA, IL6, IL6R, IL6ST, IL7, IL7R, IL9, IL9R, LIF, LTA, LTB, MIF, NAMPT, OSM, RPL13A, SPP1, TGFB2, TNF, TNFRSF11B, TNFSF10, TNFSF13B, TNFSF14, TNFSF4, VEGFA
Column: 41598_2024_71964_MOESM1_ESM.pdf-0-Genes_1

Paper: PMC11582678
